Paper: PMC12897638
Gene lists read by software from the paper's tables and supplementary files (Rummagene). Names were converted to human gene symbols, whatever the organism studied; row order is not kept.

Column: ijms-27-01553.nxml-Table_4-Gene
Genes (16): MOBP, OXCT1, LONP2, XXYLT1, CPEB2, RECQL4, KCNE3, CDIN1, TRIQK, DERPC, MROH9, MB21D2, OVCH2, LANCL3, ATMIN, RGS22

Column: ijms-27-01553.nxml-Table_5-Gene
Genes (8): CEP112, EIF5A2, MROH9, TSPAN17, IVL, PDILT, MB21D2, NEDD9

Column: ijms-27-01553.nxml-Table_7-Gene
Genes (9): GPRASP2, DUSP11, SDR42E1, MCUB, RELN, SUPT3H, MAML3, RIMKLB, BBX

Column: ijms-27-01553.nxml-Table_8-Gene
Genes (26): AKAP6, MINDY2, ADCY9, GPR45, CNTLN, TDRD15, ANK2, GADL1, RASGEF1B, LRRC4C, NCALD, PTPRD, NCKAP5, TENM3, PLAAT1, CTNND2, SHLD2, RBM46, CDH12, UVRAG, COL11A1, LTBP1, GRIK2, SLC9A9, LRP12, SLC22A2

Column: ijms-27-01553.nxml-Table_9-Gene
Genes (14): CNTNAP5, SLC24A2, SYNPR, CYLC2, WDR59, DNAH7, PRUNE2, STARD13, SLC9A9, SOS1, PPP2R2B, ADAM19, JCAD, IFT74
